Source: Rummagene, which extracts columns of genes from supplementary tables. Genes are given as human symbols even where the study used another organism, and not in the table's order.

Genes (5): HIF1A, AIP, EPAS1, NRP1, ITGB1
Column: 12935_2022_Article_2641.nxml--Gene
Caption: The networks identified by GeneMANIA are presented in Fig. 7D. As shown in Table **2**  Possible genes related to VEGF-B/AhR signaling axisAIPITGB1NRP1HIF1AEPAS1

Paper: PMC9245252
